Source: Rummagene, which extracts columns of genes from supplementary tables. Genes are given as human symbols even where the study used another organism, and not in the table's order.

Genes (5): KRT74, KRT75, KRT76, KRT77, KRT73
Column: mmc1.pdf-4-Unnamed_0; mmc4.pdf-28-Unnamed_0

Genes (38): ALCAM, SVEP1, IL18R1, TIE1, MFAP4, IGFBP5, LIFR, DIABLO, TST, LTBP4, SPON1, CLSTN2, BGN, GNPTG, CSF1R, COLEC11, CHAD, CHST9, NRP1, PLXNB2, NFASC, IGFBP7, ADAMTSL2, LAMC2, ADA2, SELE, SEMA6A, TRIL, IGF1, SEMA6B, IGSF3, FCN2, CDCP1, THBS2, GOLM1, CD163, IL6ST, JAG1
Column: mmc1.pdf-6-Protein; mmc4.pdf-30-Protein

Genes (11): MSR1, TNFRSF11B, GDF15, SEMA4D, KITLG, CHST4, FJX1, PLXND1, IGFALS, PROC, ART4
Column: mmc1.pdf-7-TIMP1; mmc4.pdf-31-TIMP1

Genes (22): MFAP4, SVEP1, JAG1, NFASC, SPON1, CHST4, METTL24, VWF, CCL21, FBLN5, ESRP1, FAP, FLRT2, C7, LUM, THBS2, LAMC2, EFEMP1, CCL19, PTK7, CXCL6, CXCL8
Column: mmc1.pdf-8-Unnamed_1; mmc4.pdf-32-Unnamed_1

Paper: PMC12861032
